Paper: PMC9301696
Source: Rummagene, which extracts columns of genes from supplementary tables. Genes are given as human symbols even where the study used another organism, and not in the table's order.

Column: ao2c00837.nxml--gene_name
Caption: (fold change >2.0) and 25 were down regulated (fold change <0.5) as shown in **Table 1**  Detailed Information of 38 Secreted Differential Proteins Associated with the Progress of Platelet Degranulation and the Secreted Proteins of Mtb in P-NEU and H-NEU GroupsaF13A1LGALS3BPORM1FGBSERPINF2FGGSERPINA1VWFORM2FGAPLGITIH4SERPINA3APOHSERPING1FNIAPOAITFA1BGA2MPROS1CLUAIISGKNG1HRGHSPA5PSAPANXA5PPIAVCLALDOAWDR1TAGLN2FLNAACTN4PLEKPFN1ACTN1
Genes (35): A1BG, A2M, ACTN1, ACTN4, ALDOA, ANXA5, APOH, CLU, F13A1, FGA, FGB, FGG, FLNA, HRG, HSPA5, ITIH4, KNG1, LGALS3BP, ORM1, ORM2, PFN1, PLEK, PLG, PPIA, PROS1, PSAP, SERPINA1, SERPINA3, SERPINF2, SERPING1, TAGLN2, TF, VCL, VWF, WDR1
